Paper: PMC7530236
Source: Rummagene, which extracts columns of genes from supplementary tables. Genes are given as human symbols even where the study used another organism, and not in the table's order.

Column: fvets-07-533936.nxml--Gene
Caption: a high level of conservation amongst eukaryotes and actin beta (ACTB), are presented in **Table 2**  List of predesigned TaqMan gene expression assays used for qPCRPGC-1αPPARγLPLCPT1BGYS1HK2FASNACTB18S rRNA
Genes (7): CPT1B ACTB GYS1 HK2 LPL PPARA FASN
